Source: Rummagene, which extracts columns of genes from supplementary tables. Genes are given as human symbols even where the study used another organism, and not in the table's order.

Genes (7): LPCAT1 ELOVL3 ELOVL6 LPCAT4 TUFT1 SCD FASN
Column: 1590717.f1.docx-0-Gene
Caption: “See Figures S1 and Table S1 in the Supplementary Material for the expression analysis of TUFT1 and primer sequence, respectively.”  Click here for additional data file

Paper: PMC9234046
